Paper: PMC9532551
Gene lists read by software from the paper's tables and supplementary files (Rummagene). Names were converted to human gene symbols, whatever the organism studied; row order is not kept.

Column: Data_Sheet_1.doc-0-Gene
Caption: to ADHD in human beings from different parts of the world as shown in **Supplementary Table 1**  Click here for additional data file
Genes (19): STX1A GAD1 DRD4 GRM4 DRD1 DRD2 SLC6A4 CHRNA4 TPH2 HTR1B ADRA2A HTR2A BDNF DBH ADRA2C GRM7 SLC6A3 SNAP25 HTR1A

Column: fnmol-15-925049.nxml--Neuro-receptors
Caption: in Supplementary Table 1. There are some microRNAs reported to relate to ADHD (Supplementary **Table 2**)  Genes related to ADHD in animal models and modulatorsDRD1DRD2DRD4DAT1TPH2HTR1AHTR1BSLC6A4HTR2ADBHNET1/SLC6A2ADRA2AADRA2CCHRNA4CHRNA7GAD1GRM1GRM5GRM7GRM8TARBP1ADGRL3/LPHN3FGF1MAOABDNFSNAP25STX1AATXN7SORCS2Spontaneously Hypertensive Rat (SHR)CK1δ
Genes (18): GRM7 TPH2 DRD4 SLC6A3 GAD1 DRD1 GRM5 HTR2A HTR1B GRM8 SLC6A4 GRM1 CHRNA4 DBH HTR1A ADRA2C DRD2 CHRNA7
